Paper: PMC13537167
Source: Rummagene, which extracts columns of genes from supplementary tables. Genes are given as human symbols even where the study used another organism, and not in the table's order.

Column: jiag243_supplementary_data.pdf-49-Target
Genes (7): LEO1 CDC73 POLR2A PAF1 RTF1 CTR9 CDK12
